Paper: PMC6034040
Source: Rummagene, which extracts columns of genes from supplementary tables. Genes are given as human symbols even where the study used another organism, and not in the table's order.

Column: mmc2.xlsx-Sheet1-Nearest_Ensembl
Caption: Multimedia component 2
Genes (681): ABCA1, ABCB7, ABCC3, ABHD14A-ACY1, ABHD6, ABR, ABTB3, ACADM, ACADS, ACBD4, ACKR3, ACSL1, ACTB, ADA2, ADAMTS8, ADAMTS9, ADAP1, ADGRG1, ADORA1, AFAP1, AGAP1, AGPAT2, AGPAT4, AGTR1, AHCYL1, AIF1L, AIG1, AK3, AK6, AKR1B1, AKR1C2, ALAD, ALCAM, ALDH1A1, ALDH3A1, ALPK3, ANGPTL4, ANKRD40, ANKRD7, ANO5, ANP32A, ANXA1, AOAH, AP3S2, APOC1, AQP3, AQP7, ARAP1, ARAP3, ARHGAP24, ARHGAP26, ARHGAP35, ARHGEF28, ARID5B, ARL6IP1, ARMH1, ARTN, ASIP, ASS1, ATP1B1, ATP2A2, ATP9A, ATXN7L1, AVP, AZIN1, B4GALT5, BAG3, BCAR3, BCAS1, BCAS3, BCKDHB, BICDL1, BIN1, BIRC3, BLVRA, BORA, BRINP1, BTBD16, BTG2, C16orf95, C19orf12, C1orf105, C4orf46, CACNA2D1, CAPRIN1, CARD10, CAT, CCDC112, CCDC141, CCDC83, CCL20, CCNP, CCNY, CD247, CDC42BPB, CDC42EP4, CDCA7, CDK11A, CDK3, CDKAL1, CEBPA, CEP164, CEP350, CFDP1, CFLAR, CHD9, CHRNA9, CIMIP4, CLK3, CLUH, CMIP, COA1, COL12A1, COL21A1, COQ5, CORO7, COTL1, CPA2, CPSF6, CPT1A, CPT2, CRCP, CREB3L3, CREB5, CRPPA, CRYGN, CRYL1, CSF1, CSNK1D, CTPS1, CTSD, CUX1, CYFIP2, CYP26B1, CYP4A11, CYREN, DAB2IP, DAGLB, DAOA, DAW1, DBI, DCAF12, DCBLD2, DCP1A, DDX56, DEDD2, DENND3, DHRS9, DIS3, DIXDC1, DLC1, DLG4, DMRTA2, DMTN, DMXL2, DNASE1L3, DOCK11, DOCK4, DPYSL2, DRC3, DTX4, DUSP4, DYNC2I2, DYNLT1, DYSF, ECH1, EDN1, EEF1AKMT1, EEF2, EFHB, EFNA1, EFR3A, EGFR, EIF2AK1, EIF2D, EIF4EBP2, ELFN1, ELN, ENDOV, ENTPD5, EPHX1, EPSTI1, ERAP2, ERCC4, ERGIC1, ERICH5, ESRRA, ETFA, ETFB, EVA1A, EVC, FAAH, FAH, FAM133B, FAM222A, FAM227B, FANCE, FAR2, FAT3, FBXO17, FBXO46, FFAR2, FGFRL1, FHL1, FLNB, FNDC3B, FNIP2, FOXC1, FOXL1, FOXN3, FSIP1, FZD5, GAB2, GABPA, GADD45A, GAL3ST1, GALK2, GALNT14, GALNT2, GAPDH, GATM, GCG, GEM, GFRA4, GIT2, GJA10, GLYATL1, GMPPA, GNAT3, GOLT1A, GORASP2, GOT1, GPA33, GPR137, GPR160, GPR161, GPR171, GPT, GPX3, GRIN2B, GSE1, GSG1L, GTF2A1, GTF2I, GUCD1, H1-0, H1-2, HAAO, HADHA, HDGF, HEXIM2, HILPDA, HINT2, HMHB1, HNF1A, HNF4G, HR, HRCT1, HS6ST1, HSD11B2, HSD17B4, HSDL2, HSPA1B, HSPB8, HTRA3, ID1, ID3, IDNK, IFRD1, IL12RB1, IL17RB, IL1B, IL1R1, IMPA2, INF2, INSYN1, IP6K2, IPPK, IQCK, ISCA1, ISYNA1, ITGA6, ITGB6, KALRN, KAT6B, KCNE4, KCNK13, KCNN3, KCTD18, KDM8, KIAA0825, KIAA1549, KIAA1958, KICS2, KIF13B, KLF10, KLF11, KLF15, KLHL8, KRT75, KRT8, LAMB1, LASP1, LGALS4, LIMA1, LIPA, LMNA, LMTK2, LPP, LRP1B, LRP2, LRP5, LRRC31, LRRIQ4, LRRTM2, LUZP4, MACC1, MACIR, MANSC1, MAPKAPK2, MAPRE1, MAPRE2, MBD4, MCTP2, MDH1, MDM2, METTL6, METTL9, MGARP, MGAT3, MGST2, MGST3, MICOS10, MIGA2, MLIP, MPC2, MRAS, MROH7, MRPL3, MRPL34, MRPS10, MRTFB, MSN, MTMR2, MTURN, MYBL2, MYH9, NAB1, NANOS1, NCOR2, NDRG1, NDUFAF5, NEU1, NEUROD1, NEXN, NFIB, NFIC, NINL, NIPSNAP1, NMBR, NMNAT2, NMRK2, NOB1, NOP14, NQO2, NR1H4, NR2C1, NR2E3, NR2F1, NRP1, NRP2, NT5C3A, NUDT14, OARD1, OPRM1, OSBPL8, OSBPL9, OSGIN2, OXR1, OXSR1, PADI1, PAG1, PALS2, PAM, PAPPA, PBX4, PCNX1, PCSK5, PCTP, PDE4C, PDK2, PDK4, PDXK, PDZK1, PECR, PELI3, PEMT, PEX13, PEX19, PEX26, PFKFB2, PGLYRP4, PGM1, PGS1, PHACTR4, PHGDH, PHLDA1, PI4KB, PIGR, PIGV, PIP4K2A, PISD, PLAAT3, PLCB1, PLCB4, PLEKHA1, PLEKHA5, PLEKHA7, PLEKHG4, PLIN1, PLIN2, PLLP, PLPP3, PLXNA1, PNMA2, PNRC1, POGZ, POLD2, POMGNT2, POU3F1, PPARG, PPARGC1A, PPARGC1B, PPP1R12B, PPP1R37, PPP2R2A, PPP2R3A, PPP4C, PRAG1, PRCC, PRDX6, PRELID2, PRKAB1, PRKAG2, PRKAR1B, PRKCD, PRKCE, PRKG2, PRPF40A, PRR16, PSAP, PSMA1, PTGR2, PTH2R, PTP4A2, PTPN3, PTPRF, PTPRG, PTTG1IP, PXYLP1, RAB20, RAD51B, RAP1GAP, RAPGEF1, RASA3, RBFOX1, RBFOX3, RBM47, RBMS1, RDH5, RETSAT, RGL1, RGN, RGS20, RHOBTB1, RHOBTB2, RILP, RIPK1, RMI2, RNASE7, RNF11, RNF183, RNF19A, RNF213, RNF8, ROBO2, RPH3AL, RPL10L, RPRD1B, RPS3A, RPS9, RRAS2, RREB1, RRN3, RTL4, RUNX2, RUSC2, S100A6, SAMD4A, SASH1, SCAF1, SCAP, SCD, SDCBP2, SEC11A, SECTM1, SELENOI, SEMA3E, SEPTIN9, SERBP1, SGK2, SH2B3, SH2D4A, SH3BGRL2, SH3BP5, SIAH1, SIK3, SIL1, SINHCAF, SIRT5, SLC12A7, SLC16A13, SLC16A5, SLC1A5, SLC20A2, SLC22A12, SLC22A16, SLC23A1, SLC25A1, SLC25A18, SLC25A19, SLC25A20, SLC25A42, SLC25A43, SLC26A7, SLC29A3, SLC34A2, SLC35D4, SLC38A4, SLC39A11, SLC40A1, SLC44A1, SLC47A2, SLC4A5, SLC7A14, SLC7A2, SLC7A7, SLC9A8, SLC9B1, SLCO3A1, SMAD4, SMARCD2, SMIM18, SMTN, SNX29, SOWAHB, SOX8, SPATS2L, SPEF2, SPIDR, SPNS3, SPON1, SPRY4, SPTBN4, SQSTM1, SRCAP, SRCIN1, SSR3, ST8SIA4, STAB2, STARD4, STK10, STK11, STK32A, STOML1, STPG2, STX3, STXBP2, SULT1E1, SULT2B1, SUSD1, SYPL1, SYTL3, TAF6L, TANC1, TAOK3, TBC1D14, TBC1D31, TBL1XR1, TBP, TCF20, TFDP2, TFIP11, TGFA, TGFBR2, TGIF1, THOC6, THSD7A, TINAGL1, TLE3, TLR4, TM4SF18, TMBIM1, TMED5, TMEM120A, TMEM139, TMEM140, TMEM184A, TMEM230, TMEM38B, TMEM53, TMIGD1, TMT1A, TMTC1, TNFRSF1A, TNFRSF21, TNPO3, TNS3, TOMM5, TP53INP2, TPD52, TPRN, TRABD2B, TRAF3IP2, TRAF4, TRAPPC9, TRIB1, TRIL, TRIM25, TRIM32, TRIM35, TRIM37, TRIM55, TRIT1, TSKU, TSPAN15, TUBGCP5, TXNRD1, UBE2H, UBE2V1, UBE3D, UCP3, UNG, UPF2, UPP2, UROS, VAV2, VCAN, VCL, VDAC1, VEGFA, VLDLR, VNN1, VOPP1, VRK2, VWA5B1, WASF3, WDR90, WSB2, WWC1, WWOX, WWP2, WWTR1, XKR9, ZBTB37, ZFP36L1, ZFP90, ZFYVE19, ZHX2, ZMYND8, ZNF142, ZNF217, ZNF367, ZNF395, ZNF423, ZNF436, ZNF488, ZNF557, ZNF668, ZNF697, ZNF704

Column: mmc2.xlsx-Sheet1-Gene_Name
Caption: Multimedia component 2
Genes (742): ABCA1, ABCB7, ABCC3, ABHD6, ABR, ABT1, ABTB3, ACAA2, ACADM, ACADS, ACBD4, ACKR3, ACSBG1, ACSL1, ACSL3, ACTB, ACY1, ADA2, ADAMTS8, ADAMTS9, ADAP1, ADGRG1, ADORA1, ADRA1B, AFAP1, AGAP1, AGPAT2, AGPAT4, AGTR1, AHCYL1, AIF1L, AIG1, AK3, AKR1B1, AKR1C1, AKR1C2, ALAD, ALCAM, ALDH1A1, ALDH3A1, ALPK3, ANGPTL4, ANKRD40, ANKRD7, ANKS4B, ANO5, ANP32A, ANXA1, AOAH, AP3S2, APOC1, AQP3, AQP7, ARAP1, ARAP3, ARHGAP24, ARHGAP26, ARHGAP35, ARHGEF28, ARID5B, ARL6IP1, ARMH1, ARTN, ASIP, ASPA, ASS1, ATP1B1, ATP2A2, ATP9A, ATXN7L1, AVP, AZIN1, B4GALT5, BAG3, BCAR3, BCAS1, BCAS3, BCKDHB, BCL7A, BCL9L, BICDL1, BIN1, BIRC3, BLVRA, BORA, BRINP1, BTBD16, BTG2, C16orf95, C19orf12, C1orf105, C4orf46, CACNA2D1, CAPRIN1, CARD10, CAT, CATSPERZ, CCDC112, CCDC141, CCDC83, CCDC85C, CCL20, CCNP, CCNY, CD247, CDC42BPB, CDC42EP4, CDCA7, CDK11A, CDK3, CDKAL1, CEBPA, CEBPD, CEP164, CEP350, CFDP1, CFLAR, CHD9, CHRNA9, CIMIP4, CLK3, CLMP, CLUH, CMIP, COA1, COL12A1, COL21A1, COQ5, CORO7, COTL1, CPA2, CPSF6, CPT1A, CPT2, CRCP, CREB3L3, CREB5, CRPPA, CRYGN, CRYL1, CSF1, CSNK1D, CSTB, CTPS1, CTSD, CUX1, CXorf38, CYFIP2, CYP26B1, CYP4A11, CYREN, DAB2IP, DAGLB, DAOA, DAW1, DBI, DCAF12, DCBLD2, DCP1A, DDX56, DEDD2, DENND3, DHRS9, DIS3, DIXDC1, DLC1, DLG4, DMRTA2, DMTN, DMXL2, DNASE1L3, DOCK11, DOCK4, DPYSL2, DRC3, DTX4, DUSP4, DYNC2I2, DYNLT1, DYSF, ECH1, EDN1, EEF1AKMT1, EEF2, EFHB, EFNA1, EFR3A, EGFR, EIF2AK1, EIF2D, EIF4EBP2, ELFN1, ELN, ENDOV, ENTPD5, EPHX1, EPSTI1, ERAP2, ERCC4, ERGIC1, ERICH5, ERN1, ESRRA, ETFA, ETFB, EVA1A, EVC, EXT1, FAAH, FABP3, FAH, FAM133B, FAM222A, FAM227B, FANCE, FAR2, FAT3, FBXO17, FBXO33, FBXO46, FFAR2, FGFRL1, FHL1, FLNB, FNDC3B, FNIP2, FOXC1, FOXL1, FOXN3, FSIP1, FZD1, FZD5, G6PC2, GAB2, GABPA, GADD45A, GAL3ST1, GALK2, GALNT14, GALNT2, GAPDH, GATM, GCG, GEM, GFRA4, GIT2, GJA10, GLYATL1, GMPPA, GNAT3, GOLGA8J, GOLT1A, GORASP2, GOT1, GPA33, GPC4, GPR137, GPR160, GPR161, GPR171, GPRIN2, GPT, GPX3, GRIN2B, GSE1, GSG1L, GTF2A1, GTF2I, GUCD1, H1-0, H1-2, HAAO, HADHA, HDGF, HEXIM2, HILPDA, HINT2, HMHB1, HNF1A, HNF4G, HR, HRCT1, HS6ST1, HSD11B2, HSD17B4, HSDL2, HSPA1B, HSPB8, HTRA3, ID1, ID3, ID4, IDNK, IFRD1, IL12RB1, IL17RB, IL1B, IL1R1, IL2, IMPA2, INF2, INSYN1, IP6K2, IPPK, IQCK, ISCA1, ISYNA1, ITGA1, ITGA6, ITGB6, KALRN, KAT6B, KCNE4, KCNK13, KCNK3, KCNN3, KCNS2, KCTD18, KDM8, KIAA0825, KIAA1549, KIAA1958, KICS2, KIF13B, KITLG, KLF10, KLF11, KLF15, KLHL36, KLHL8, KRT75, KRT8, KRTAP5-7, LAMB1, LASP1, LGALS4, LIMA1, LIPA, LMNA, LMTK2, LONP2, LPP, LRP1B, LRP2, LRP5, LRRC31, LRRIQ4, LRRTM2, LUZP4, MACC1, MACIR, MALSU1, MANSC1, MAPKAPK2, MAPRE1, MAPRE2, MBD4, MCTP2, MDH1, MDM2, METTL6, METTL9, MGARP, MGAT3, MGST2, MGST3, MICOS10, MIGA2, MLIP, MLYCD, MPC2, MRAS, MROH7, MRPL15, MRPL3, MRPL34, MRPS10, MRPS23, MRTFB, MSN, MTMR2, MTURN, MYBL2, MYH9, NAB1, NANOS1, NCOR2, NDRG1, NDUFAF5, NEU1, NEUROD1, NEXN, NFIB, NFIC, NINL, NIPSNAP1, NIPSNAP3B, NMBR, NMNAT2, NMRK2, NOB1, NOP14, NQO2, NR1H4, NR2C1, NR2E3, NR2F1, NRP1, NRP2, NT5C3A, NUDT14, OARD1, OPRM1, OSBPL8, OSBPL9, OSGIN2, OXR1, OXSR1, PADI1, PAG1, PALM2AKAP2, PAM, PAPPA, PBX4, PCK1, PCNX1, PCSK5, PCTP, PDE4C, PDK2, PDK4, PDXK, PDZK1, PECR, PELI3, PEMT, PEX13, PEX19, PEX26, PFKFB2, PGLYRP4, PGM1, PGS1, PHACTR4, PHGDH, PHLDA1, PI4KB, PIGR, PIGV, PIP4K2A, PISD, PLAAT3, PLCB1, PLCB4, PLEKHA1, PLEKHA5, PLEKHA7, PLEKHG4, PLIN1, PLIN2, PLLP, PLPP3, PLXNA1, PNMA2, PNRC1, POGZ, POLD2, POMGNT2, POU3F1, PPARG, PPARGC1A, PPARGC1B, PPP1R12B, PPP1R37, PPP2R2A, PPP2R3A, PPP4C, PRAG1, PRCC, PRDX6, PRELID2, PRKAB1, PRKAG2, PRKAR1B, PRKCD, PRKCE, PRKG2, PRPF40A, PRR16, PSAP, PSMA1, PTGR2, PTH2R, PTP4A2, PTPN3, PTPRF, PTPRG, PTTG1IP, PXYLP1, RAB20, RAB42, RAD51B, RAP1GAP, RAPGEF1, RASA3, RBFOX1, RBFOX3, RBM47, RBMS1, RDH5, RETSAT, RGL1, RGN, RGS20, RHOBTB1, RHOBTB2, RILP, RIPK1, RMI2, RNASE7, RNF11, RNF183, RNF19A, RNF213, RNF223, RNF8, ROBO2, RPH3AL, RPL10L, RPL37A, RPRD1B, RPS3A, RPS9, RRAS2, RREB1, RRN3, RTL4, RUNX2, RUSC2, S100A6, SAMD4A, SASH1, SCAF1, SCAP, SCD, SCML4, SDCBP2, SEC11A, SECTM1, SELENOI, SEMA3E, SEPTIN9, SERBP1, SFT2D2, SGK2, SH2B3, SH2D4A, SH3BGRL2, SH3BP5, SHH, SIAH1, SIK3, SIL1, SINHCAF, SIRT5, SLC12A7, SLC16A13, SLC16A5, SLC1A5, SLC20A2, SLC22A12, SLC22A16, SLC23A1, SLC25A1, SLC25A18, SLC25A19, SLC25A20, SLC25A42, SLC25A43, SLC25A46, SLC26A7, SLC29A3, SLC34A2, SLC35D4, SLC38A4, SLC39A11, SLC40A1, SLC44A1, SLC47A2, SLC4A5, SLC67A2, SLC7A14, SLC7A2, SLC7A7, SLC9A8, SLC9B1, SLCO3A1, SMAD4, SMARCD2, SMIM18, SMTN, SNX29, SOWAHB, SOX8, SPATS2L, SPEF2, SPIDR, SPMIP2, SPNS3, SPON1, SPRY4, SPTBN4, SQSTM1, SRCAP, SRCIN1, SSR3, ST8SIA4, STAB2, STARD4, STK10, STK11, STK32A, STOML1, STPG2, STX3, STXBP2, SUCNR1, SULT1B1, SULT1E1, SULT2B1, SUSD1, SYPL1, SYTL3, TAF6L, TAF9, TANC1, TAOK3, TBC1D14, TBC1D31, TBL1XR1, TBP, TCF20, TFDP2, TFIP11, TGFA, TGFB3, TGFBR2, TGIF1, THEM4, THOC6, THSD7A, TINAGL1, TLE3, TLR4, TM4SF18, TMBIM1, TMED5, TMEM120A, TMEM135, TMEM139, TMEM140, TMEM184A, TMEM230, TMEM38B, TMEM53, TMIGD1, TMT1A, TMTC1, TNFRSF1A, TNFRSF21, TNFSF18, TNPO3, TNS3, TOMM5, TP53INP2, TPD52, TPRN, TRABD2B, TRAF3IP2, TRAF4, TRAPPC9, TRIB1, TRIL, TRIM25, TRIM32, TRIM35, TRIM37, TRIM55, TRIT1, TSC22D2, TSKU, TSPAN15, TTC7B, TUBGCP5, TXNRD1, UBE2H, UBE2V1, UBE3D, UCP3, UNG, UPF2, UPP2, UQCRHL, UROS, VAV2, VCAN, VCL, VDAC1, VEGFA, VLDLR, VNN1, VOPP1, VRK2, VWA5B1, WASF3, WDFY2, WDR90, WSB2, WWC1, WWOX, WWP2, WWTR1, XKR9, ZBTB37, ZFP36L1, ZFP90, ZFYVE19, ZHX2, ZMYND8, ZNF142, ZNF217, ZNF366, ZNF367, ZNF395, ZNF423, ZNF436, ZNF488, ZNF557, ZNF668, ZNF696, ZNF697, ZNF704

Column: mmc3.xlsx-Sheet1-Unnamed_1
Caption: Multimedia component 3
Genes (15): ANGPTL4, CD36, CPT1A, DLG4, ECH1, FABP4, FBXW4, INS, PDK2, PDK4, PLIN1, SLC25A42, SQSTM1, SYN2, TRIL
